Paper: PMC8378953
Gene lists read by software from the paper's tables and supplementary files (Rummagene). Names were converted to human gene symbols, whatever the organism studied; row order is not kept.

Column: 4576071.f1.docx-1-Symbol
Caption: Table S1: 93 compounds in BYHWD. Table S2: the potential therapeutic targets of BYHWD against PH. Table S3: the result of top 20 GO (biological process) enrichment analysis. Table S4: the result of top 20 GO (molecular function) enrichment analysis  Click here for additional data file
Genes (65): ABCB1 ARG1 ALB LCN2 PPARD CTSD CA9 AKR1B1 PPIA KDR ABCG2 MAPK14 EPHB4 F10 TGFBR2 EGFR XDH ANG IL2 MAPK1 NPR3 PPARG PLAU ESR2 AR CYP19A1 CDK6 AHR SELP IGF1R MET AKT1 MPO PIM1 ADORA2A PLG GBA1 CXCR1 SRC PTK2 GSR HSP90AA1 MMP3 CASP3 ACHE CYP1B1 FGFR1 MMP9 ALOX12 NOX4 BMP2 SPARC ALOX5 HMGCR MMP2 CMA1 PIK3CG CDK2 TGFBR1 NOS3 PLK1 TOP2A MAPK8 F2 PARP1

Column: OMCL2021-4576071.nxml--Gene_symbol
Caption: associated genes were NOS3, ALOX5, SELP, NPR3, BMP2, ALB, NOX4, TGFBR1, F2, and KDR (**Table 1**)  Top 10 targets directly associated with PH phenotypeNOS3ALOX5SELPNPR3BMP2ALBNOX4TGFBR1F2KDR
Genes (10): ALOX5 BMP2 F2 ALB TGFBR1 NPR3 SELP KDR NOX4 NOS3
